Paper: PMC6613229
Gene lists read by software from the paper's tables and supplementary files (Rummagene). Names were converted to human gene symbols, whatever the organism studied; row order is not kept.

Column: EDM2-2-e00068.nxml--Receptors_transporters
Caption: effects of nutrition including carbohydrates, amino acids and lipids and the receptors involved in GLP‐**1**  Effect of nutrients on GLP‐1 secretion in vivo and in vitroSGLT1Taste receptorsCaSRPEPT1GPR43GLUT2—GPR40GPR120
Genes (6): FFAR1, FFAR2, FFAR4, SLC15A1, SLC2A2, SLC5A1
